Gene lists read by software from the paper's tables and supplementary files (Rummagene). Names were converted to human gene symbols, whatever the organism studied; row order is not kept.

Genes (9): ALPL, ATF6, BGLAP, DDIT3, EIF2AK3, ERN1, GAPDH, HSPA5, RUNX2
Column: mmc1.docx-0-Gene

Paper: PMC12536591
